Source: Rummagene, which extracts columns of genes from supplementary tables. Genes are given as human symbols even where the study used another organism, and not in the table's order.

Genes (26): TRMT11, CBS, LCMT1, AHCY, GGT6, METTL6, MARS2, GGT7, PAPSS2, GGT5, AHCYL1, MAT2A, METTL2B, SEPHS1, GGT1, PAPSS1, HEMK1, AHCYL2, MAT2B, MAT1A, CTH, SCLY, BUD23, LCMT2, MARS1, SEPHS2
Column: 262_2025_4253_MOESM2_ESM.xlsx-Table_S2-Unnamed_2; 262_2025_4253_MOESM2_ESM.xlsx-Table_S4-Unnamed_1

Paper: PMC12738508
